Paper: PMC4726433
Source: Rummagene, which extracts columns of genes from supplementary tables. Genes are given as human symbols even where the study used another organism, and not in the table's order.

Column: srep19820-s2.xls-Sheet1-HGNC_SYMBOL; srep19820-s2.xls-Sheet1-ENSEMBLE_GENE_ID
Caption: Supplementary Table 2
Genes (89): DKK3, KIF11, C1orf56, ACLY, NPHP4, APLN, PPAT, LOXL1, CSMD2, CALD1, SRGAP2C, ITGA5, BNC2, FJX1, GNB4, BASP1, SINHCAF, MICAL2, ENPP5, MFAP3, SGO2, PCNX4, LRRC1, SCRN1, COL5A3, CNKSR1, ARHGAP24, PLXNA2, GMDS, CCNB1, COL22A1, RRM2, ERBB4, MAPRE3, ZC3HAV1, XXYLT1, MYOF, PDIA5, CTTNBP2NL, SORBS2, MAL, MYOG, SH3PXD2B, FRAS1, MAPT, ADCY2, CELSR1, SLC14A1, ARHGEF39, MYOZ3, JSRP1, KLF7, SLCO3A1, ASAP1, PRKAA2, ARPC5, GAMT, CA12, ITGB3, SCIN, MMP14, SLC39A11, LONRF2, MYH14, BMP1, CNPY4, BACE2, MYLK4, POGK, ETV6, TPM4, COL11A2, RAP1GDS1, LDHD, CPXM1, COL18A1, FOXP1, ELN, LEF1, SRGAP1, LOX, SPARC, MFHAS1, PPFIBP1, UGGT2, ADAM12, GPR161, LRP1B, GLIS3

Column: srep19820.nxml--HGNC_Gene_Symbol; srep19820.nxml--Ensembl_Gene_ID
Caption: found to meet all three criteria and were considered to be strong candidate genes (**Table 2**)  The 35 strongest candidate genes for association with tendinopathy identified by cross knowledge domain semantic discovery in the BioOntological Relationship Graph (BORG) databaseENSG00000157766ENSG00000087116ENSG00000091879ENSG00000027847ENSG00000125845ENSG00000060718ENSG00000204248ENSG00000108821ENSG00000164692ENSG00000139219ENSG00000168542ENSG00000130635ENSG00000204262ENSG00000105664ENSG00000006210ENSG00000186810ENSG00000142871ENSG00000049540ENSG00000138685ENSG00000054598ENSG00000100644ENSG00000173083ENSG00000142798ENSG00000125538ENSG00000160255ENSG00000259207ENSG00000128052ENSG00000113083ENSG00000100985ENSG00000196712ENSG00000120899ENSG00000106366ENSG00000149257ENSG00000092969ENSG00000168477
Genes (35): SERPINH1, CXCR3, KDR, COL5A1, SERPINE1, COL11A1, TGFB2, CX3CL1, COL5A2, LOX, HIF1A, COMP, BMP2, CCN1, ITGB3, TNXB, MMP9, NF1, COL3A1, PTK2B, ANGPT2, COL11A2, COL1A2, ITGB2, ELN, FGF2, COL1A1, HSPG2, HPSE, B4GALT7, IL1B, FOXC1, ADAMTS2, ACAN, COL2A1

Column: srep19820-s1.xls-Sheet1-HGNC_SYMBOL
Caption: Supplementary Table 1
Genes (597): B4GALT3, CCN1, MMP9, BTG1, LYVE1, MFAP5, C5, COL8A1, PIK3R6, ITGAV, LAMA5, CTSL, COL6A2, GXYLT1, HAS3, SPINT1, CTSV, BAK1, CSPG4, CTSB, MFAP1, HMOX1, CX3CL1, SLC35B2, KLK2, AGGF1, AGER, EXT1, PRKCB, C3, TNFRSF11B, HSPA4, PARVA, PPIB, ITGA9, BMP4, COL2A1, TTR, COL7A1, THBS1, HAPLN1, FGB, CD151, A2M, SLC35B3, COL10A1, SPHK1, HSPB1, PSEN1, MMP13, ADAM17, ADAM15, HS3ST6, ACTN1, APLP2, GLCE, LRG1, HIPK1, SPARC, CTSG, CLIC4, COLGALT1, ACVRL1, ADAMTSL4, SERPINF2, PDCL3, NOX1, CHST11, RUNX1, CXCL12, PRSS1, AGRN, CSPG5, ICAM4, MMP14, SLC34A1, SHH, HS6ST2, OMD, B3GNT2, SRF, LRP4, COL5A1, NAGLU, ADAMTS5, LMX1B, GDF2, CHI3L1, GAL3ST4, B4GALT5, SDC2, SGSH, ERO1A, VEGFC, ST3GAL1, JAM3, FOXF2, B4GALT6, EPHA1, IL1A, FURIN, PAPSS1, BRCA1, CHST7, TGFB2, SDC1, B4GALT1, ITGB7, B3GAT1, COL27A1, CMA1, LAMA3, COL21A1, PLOD3, KLKB1, ERO1B, CDH1, ELF3, CHST2, COL15A1, CTSH, ITGB3, ADAM9, ST7L, PAX9, VEGFA, ATP7A, ETS1, POMT1, LTBP3, MED1, SASH1, WNT3A, FBN2, B3GAT2, PTK2, FGF2, COL4A1, PXDN, TGFB3, NODAL, SMOC2, NCSTN, IL1B, FGA, VIT, CHST3, NOS2, MKX, COMP, ST3GAL3, ITGA11, FLT1, PTCH1, TNC, LAMC2, CHSY3, OLFML2A, EGLN3, ITGB8, CHST12, HGSNAT, SDC4, APLP1, KLK7, SPINK5, ADAMTS20, COL13A1, ITGAX, TNF, NID1, COL20A1, HYAL1, ITGB4, ADAMTS2, NDNF, LAMB2, NPHP3, SERAC1, ADM2, SEMA5A, COL4A3, WLS, PRSS2, GPC1, DSEL, APBB2, PRG4, VASH1, SLC35D2, DDR2, NR2E1, AMBN, ICAM3, FBLN1, GPX1, DPT, FOXF1, TGFB1, FBLN5, RRAS, TRAPPC4, P2RX7, AQP1, LAMA1, MADCAM1, NRXN1, UST, COL25A1, C6, ATXN1L, PCOLCE, GPC3, TGFBR2, GATA6, VHL, CTRB2, HOXD10, SMOC1, BCAN, ST3GAL6, PCSK6, PLOD1, NOTCH1, CTSD, COL11A2, ASGR2, ICAM2, PECAM1, RAPGEF3, HYAL2, COL6A5, GLB1, ELANE, TNFSF12, COL16A1, CCDC80, PRKD2, ST3GAL2, ECM2, P4HB, NDST1, CRTAP, DSPP, PRKD1, PTK2B, ADM, COL14A1, MFAP4, RAMP2, MMP1, MIA, COL12A1, ANKH, COL26A1, CD47, EREG, MPZL3, CHST6, VWA1, SDC3, NCAM1, MUSK, FOXS1, COL8A2, SCX, MFAP3, CTRB1, IL17F, PRKCD, COL17A1, TBX5, PLG, SLC26A2, VCAM1, COL4A2, ITGA2, B3GAT3, CYSLTR2, FOXC1, ANXA2, DNAJB6, APBB1, BMP2, COL18A1, CRISPLD2, ITGA3, ITGAD, CHST1, DMP1, MATN4, PTGIS, COL9A2, DCN, COL11A1, PLOD2, COL6A3, HPSE2, SPOCK2, ELN, HGD, TIMP1, ITGA4, TFIP11, COL4A6, ADD1, MMP7, ADAM10, P4HA1, GPC6, S1PR2, CRHR2, GFOD2, BMP1, SLC26A1, ID1, B3GNT4, LAMA2, HOXD9, COL24A1, CHPF, FMOD, COL9A1, COL4A4, DMD, ACAN, ADAMTS14, FBLN2, ARSG, PTEN, TP53, GALNS, ST8SIA6, PRCP, WNT5A, ITGA10, GPC2, HPSE, COL19A1, SLC9A1, DSE, VWF, CXCR3, PDGFA, RXFP1, MATN1, BMP7, ITGB5, VASH2, VTN, SOX9, MMP16, BMAL1, ITGA8, SPP1, BCL10, CNMD, EGFL6, CTSK, HS3ST3A1, ELAVL1, B3GNT7, BMP10, ANGPT2, NFKB2, MYF5, RORA, FGG, UTS2R, GATA2, LGALS3, DSTN, CYSLTR1, LAMB3, TLL1, H2AX, PTPRS, TNMD, NF1, ISL1, PLCG1, HS3ST1, ITGA2B, NCAN, AGT, B4GALT7, HS3ST3B1, TNR, CHST13, APP, ABCC5, COL1A2, ITGAM, HAS1, TWIST1, CCL5, DDR1, TEK, MMP20, VHLL, GFAP, MFAP2, BSG, LTBP1, CHST5, TNFRSF1A, ANGPTL4, GUSB, KAZALD1, MMP10, JAM2, MMP12, KDR, EFEMP1, ITGA6, ITGAL, FOXC2, CAPN1, PRDX4, COL6A6, EGFLAM, NTN4, EGLN1, CASP3, HMMR, ARSB, MIA3, CCBE1, DST, ST3GAL4, SFRP2, ENG, LTBP4, ANGPT4, TPSAB1, PDGFB, LAMC3, ANGPTL3, SERPINB5, ITGB6, COL3A1, COL5A2, TNXB, LOXL1, HS3ST5, BCL3, COL28A1, HS6ST1, CAPNS1, HSD17B12, PDCD6, CX3CR1, STARD13, B4GALT4, XBP1, HIPK2, VEGFD, CCL11, STAB2, HS3ST2, RECK, BGN, ADAMTS4, LAMC1, TGFBR1, DAG1, NDST2, CD44, HEXB, C6orf15, ECM1, HIF1A, CXCR2, NOS3, MATN3, VCAN, LAMA4, HSPG2, ITGB1, DDAH1, PRELP, ERAP1, MMP2, COL23A1, HEXA, EXT2, ICAM1, TIMP2, F3, COLGALT2, NPNT, CSGALNACT2, MMP15, LUM, C3AR1, ST8SIA3, CHST14, UTS2, CHST15, PPARD, CSGALNACT1, IBSP, MMP11, ADAMTS12, GPC4, ADAMTS13, HS2ST1, COL22A1, ITGB2, LAMB1, CLN6, B3GALT6, COL1A1, PAPSS2, POSTN, CD34, CCL2, CTSS, SERPINE1, PHEX, B3GNT3, COL5A3, PLEC, CASK, PRKCA, SMARCA4, PGF, CYP1B1, ITGAE, OLFML2B, MAN1A2, TMPRSS6, EFEMP2, PDGFRA, LOXL2, RHOB, COL4A5, FBN1, SERPINF1, CHST9, NTRK1, CAMP, ITGA5, ALOX12, IDUA, ANXA3, OGN, GREM1, CCL24, COL6A1, MMP8, GATA4, COL9A3, ERP44, GDF5, IDS, AGTR2, ADAM8, ADAMTS3, MFGE8, ITGA7, NID2, MMP19, CHSY1, EPOR, MTDH, GNS, IHH, GPC5, LOX, PLXND1, B4GALT2, WNT3, FN1, ST6GALNAC3, THBS2, PORCN, ENPP1, ST6GALNAC6, EMILIN1, CHRNA7, ITGA1, ABI3BP, FGF1, F11R, MYC, ACVR1, TLL2, CHPF2, MMP3, SERPINH1, TGFBI, HGF, TBXA2R, KERA, ERCC2, CCR3

Column: srep19820-s1.xls-Sheet1-ENSEMBL_GENE_ID
Caption: Supplementary Table 1
Genes (601): ANXA3, HYAL1, ASGR2, TNFRSF1A, HSD17B12, MMP12, MMP15, HS3ST1, TEK, WNT3A, CHST5, PECAM1, COMP, COL26A1, PLOD2, SEMA5A, CMA1, COL13A1, EPOR, COL4A6, CD151, IL1A, NOX1, ANXA2, P3H2, THBS1, MATN3, CRHR2, COL6A3, KLK7, GPC1, CHST15, FMOD, TP53, GLB1, HSPB1, GPC6, FBLN5, ITGA9, TGFBR2, P2RX7, VEGFC, ST3GAL4, CXCR2, COL1A1, SERPINB5, HGF, ANGPT2, CHST7, HMMR, B4GALT7, CD44, BGN, FOXS1, GNS, CSGALNACT2, ST8SIA6, VASH2, ACVRL1, ITGB2, FGG, SOX9, ITGB3, UST, CX3CR1, UTS2, EFEMP1, HIPK1, GDF2, DSTN, PRKD1, B3GAT2, COL6A6, LRP4, CTSB, HS3ST3B1, SPP1, EGFL6, COL17A1, ITGB5, MMP3, PRG4, TGFB3, EMILIN1, P4HB, VHLL, VEGFD, BMAL1, BCL3, CHSY1, CYSLTR2, COL14A1, HPSE2, ID1, COL18A1, CSGALNACT1, ERCC2, COL9A3, SDC4, SPINT1, BTG1, HGSNAT, CYP1B1, COL22A1, COL8A1, HEXB, OLFML2B, HSPA4, COL1A2, ADAMTS14, MYF5, CTSD, HS3ST5, MKX, DNAJB6, FBN1, ADAM9, BMP4, COL7A1, FBLN2, DSEL, ST7L, B3GALT6, CDH1, ANGPTL3, NOTCH1, VIT, ADAMTS4, VEGFA, AGGF1, COL20A1, ITGA5, COL6A1, LAMC2, PARVA, TNC, NR2E1, COL5A1, SLC26A1, ST8SIA3, COL10A1, BRCA1, LYVE1, ITGA2B, B4GAT1, ITGB4, PORCN, KERA, LAMC3, PRKCD, JAM2, ABI3BP, NOS3, CTSS, SCX, COL16A1, CHST1, PGF, B4GALT6, IHH, GREM1, MATN4, C3AR1, IDS, RHOB, SERPINH1, SPINK5, PAPSS2, PRELP, PLEC, ECM2, SLC35B2, TGFB1, ATP7A, BMP10, EGFLAM, NID2, SGSH, NTN4, CHPF, HAS3, COL28A1, NOS2, HIPK2, ELF3, COL4A5, NF1, KLKB1, MFGE8, XBP1, LGALS3, CTSG, HAS1, VWA1, ICAM3, NCAN, FGF2, ERO1A, ADAMTS3, TWIST1, HS3ST6, IL17F, ITGA11, LAMA4, PTK2, CSPG4, CX3CL1, COL4A4, GUSB, CHST14, NRXN1, EGLN3, ADAMTS13, LAMA2, MUSK, CCR3, NFKB2, DSPP, ITGB6, SMARCA4, PLOD1, RAPGEF3, CHST13, CCBE1, ENG, ADAMTS5, TIMP2, ADM2, CTSL, GPC2, MMP10, ITGAD, B3GNT3, CTRB2, CRTAP, NCSTN, MADCAM1, MMP20, ALOX12, ST3GAL3, F11R, STARD13, WLS, MMP11, NID1, MFAP5, ECM1, MMP19, TIMP1, PIK3R6, EXT1, ADAM8, PRKCB, THBS2, PDGFRA, NDST1, VHL, SERPINF2, LOXL2, MED1, BSG, ADAMTS20, MIA3, DPT, B4GALT5, LAMB2, NPNT, OMD, ANKH, NTRK1, FGF1, SDC3, B4GALT1, SERAC1, HPSE, RORA, RRAS, ITGAM, PRCP, CHST11, GATA4, PCSK6, TPSAB1, ERAP1, PRSS1, CAMP, MMP7, ITGA10, LTBP3, ITGAX, MMP2, GATA6, APBB2, HS6ST1, HS3ST2, LAMA1, ITGA2, GPX1, BMP1, P3H1, VWF, BAK1, PPIB, NDST2, TNXB, AMBN, CHST12, COL6A5, ITGA8, APLP1, TNFSF12, H2AX, CTRB1, FBN2, MATN1, CTSK, CRISPLD2, B4GALT2, GPC4, CHST9, POSTN, ADAM15, VASH1, CHST2, DDR1, A2M, LTBP1, ENPP1, GLCE, MMP13, MYC, FGB, ADAM10, TGFBI, AGTR2, FLT1, ADM, APP, TNMD, ITGA7, COL8A2, CHST6, SLC26A2, LAMB1, FN1, LAMA5, TNF, ADAMTS12, B3GAT3, RECK, CASP3, C6, ST6GALNAC6, ITGA6, ACTN1, DCN, TNS2, ITGAL, S1PR2, MFAP4, PDGFA, PTEN, NAGLU, TNFRSF11B, P4HA1, HGD, CHST3, TLL1, ADD1, ADAM17, ITGAV, PPARD, TBXA2R, IDUA, PCOLCE, DDR2, COL9A1, COL9A2, BCAN, KAZALD1, P3H3, CHSY3, NODAL, COL4A3, ARSB, B3GNT4, CTSV, F3, PXDN, ADAMTS2, BCL10, PRDX4, B3GAT1, CHRNA7, EREG, COL5A2, FGA, SRF, B4GALT3, FOXC2, ITGA4, GPC5, LAMB3, PDCL3, CAPN1, SLC35B3, ATXN1L, GATA2, HAPLN1, MMP8, SLC35D2, FOXC1, CTSH, ICAM4, ACAN, COLGALT1, COL12A1, PTPRS, ELAVL1, PDGFB, ERO1B, ARSG, RXFP1, ANGPTL4, COL11A1, COL24A1, LUM, MIA, COL19A1, B3GNT2, LOXL1, ITGB7, CSPG5, GPC3, COL3A1, NPHP3, ITGA1, CCL5, ICAM2, C5, MFAP2, AGRN, COL2A1, CLN6, EPHA1, PAX9, CD34, HS2ST1, MFAP1, COL25A1, MAN1A2, DMD, ADAMTSL4, WNT3, ITGB8, PTCH1, TGFB2, CNMD, SASH1, LAMA3, ETS1, TGFBR1, HOXD9, AQP1, COL21A1, LAMC1, MMP16, PTK2B, RUNX1, SPARC, COLGALT2, GFAP, DAG1, COL6A2, SERPINE1, RAMP2, FURIN, CLIC4, EXT2, ITGAE, TNR, SLC34A1, ISL1, SERPINF1, WNT5A, DSE, APLP2, HMOX1, APBB1, SDC2, CXCL12, TBX5, FBLN1, BMP7, HIF1A, PAPSS1, CCL24, COL11A2, EFEMP2, ST3GAL1, CCL11, PRKD2, UTS2R, PDCD6, DDAH1, BMP2, ITGB1, PLG, VCAM1, CCL2, FOXF2, SLC9A1, PTGIS, CXCR3, ABCC5, GALNS, CYSLTR1, TTR, PHEX, MTDH, AGER, ACVR1, VCAN, MPZL3, CAPNS1, COL4A1, HSPG2, GXYLT1, GAL3ST4, MMP1, LMX1B, VTN, PRKCA, COL27A1, TMPRSS6, EGLN1, JAM3, PSEN1, CD47, OGN, CCN1, TRAPPC4, LRG1, ITGA3, GDF5, IL1B, GFOD2, DST, HEXA, COL4A2, ANGPT4, ST3GAL2, PLCG1, HOXD10, MFAP3, SDC1, TFIP11, DMP1, LOX, MMP9, PLXND1, HS6ST2, HS3ST3A1, HYAL2, SHH, SMOC2, AGT, ERP44, LTBP4, TLL2, SPOCK2, COL23A1, POMT1, NCAM1, CHPF2, SFRP2, B4GALT4, NDNF, KLK2, SPHK1, PLOD3, FOXF1, IBSP, OLFML2A, MMP14, KDR, ICAM1, CHI3L1, ST6GALNAC3, ELN, ST3GAL6, CCDC80, C3, B3GNT7, SMOC1, ELANE, COL5A3, STAB2, CASK, C6orf15, COL15A1
